Paper: PMC3262678
Gene lists read by software from the paper's tables and supplementary files (Rummagene). Names were converted to human gene symbols, whatever the organism studied; row order is not kept.

Column: v1.xml-Table_2-Gene_ID
Genes (14): BPTF ING1 ING2 ING3 ING4 ING5 KDM5B KMT2A PHF13 PHF2 PHF23 PHF8 RAG2 TAF3
